Gene lists read by software from the paper's tables and supplementary files (Rummagene). Names were converted to human gene symbols, whatever the organism studied; row order is not kept.

Genes (6): CCL2, HPRT1, BGLAP, PPARG, IL6, COL1A1
Column: main.nxml-Table_1-Primer_name

Paper: PMC11259626
